Paper: PMC13202731
Gene lists read by software from the paper's tables and supplementary files (Rummagene). Names were converted to human gene symbols, whatever the organism studied; row order is not kept.

Column: NIHMS2170774-supplement-1.pdf-10-Gene
Genes (19): AMY2A, CHGB, OLFM4, CEBPD, REG1B, RNASE1, SERPINA3, GCG, CELA2B, REG3A, SOD2, PPY, TTR, CUZD1, IAPP, CTRB2, SST, INS, REG3G

Column: NIHMS2170774-supplement-1.pdf-11-Gene
Genes (16): CTRB2, REG1B, PPY, CELA2A, SERPINA3, CD44, SERPINB1, OLFM4, REG3A, ALDOB, IAPP, MT1X, INS, C3, RNASE1, SOD2

Column: NIHMS2170774-supplement-1.pdf-12-IL32
Genes (23): G6PC2, KRT7, SPP1, TMSB4X, TPM1, ADAMTS1, ACTB, TACSTD2, PPP1R1A, HSPB1, REG3G, C11orf96, PDK4, PTP4A3, DEPP1, MMP7, CELA2B, B2M, LYZ, CUZD1, CPE, TIMP1, TMSB10

Column: NIHMS2170774-supplement-1.pdf-13-Gene
Genes (19): AMY2A, TTR, REG3G, SERPINA3, INS, CELA2B, CTRB2, CD44, REG1B, MT1X, OLFM4, RNASE1, GCG, SOD2, C3, CELA2A, ALDOB, REG3A, SERPINB1

Column: NIHMS2170774-supplement-1.pdf-14-IAPP
Genes (27): DEFB1, B2M, TXNIP, CEBPD, CUZD1, PDK4, SST, SPP1, MUC6, PPY, HSPB1, IFITM3, TACSTD2, LYZ, DEPP1, KRT7, S100A6, CHGB, IL32, TPM1, TIMP1, PTP4A3, MMP7, JUNB, ACTB, TMSB10, MT2A

Column: NIHMS2170774-supplement-1.pdf-15-Gene
Genes (10): CELA2B, CELA2A, CLPSL1, PPY, GNMT, OLFM4, CTRB2, REG3G, REG3A, CEBPD

Column: NIHMS2170774-supplement-1.pdf-16-Gene
Genes (24): PDK4, SOD2, IL32, AMY2A, CELA2B, TMSB10, MT1X, MMP7, SERPINA3, CTRB2, DEPP1, TMSB4X, REG3G, SERPINB1, CD44, TPM1, OLFM4, ALDOB, C3, REG3A, HSPB1, REG1B, RNASE1, CELA2A

Column: NIHMS2170774-supplement-1.pdf-17-TACSTD2
Genes (14): ACTB, PTP4A3, MT2A, LYZ, PPY, IFI6, C11orf96, B2M, ADAMTS1, SAT1, DUSP23, S100A6, SPP1, TIMP1

Column: NIHMS2170774-supplement-1.pdf-18-Gene
Genes (24): CELA2B, HSPB1, TMSB10, MT1X, REG1B, SERPINB1, MMP7, ALDOB, DEPP1, TMSB4X, TACSTD2, SERPINA3, REG3G, PDK4, C3, IL32, AMY2A, ACTB, OLFM4, SOD2, REG3A, CELA2A, RNASE1, CEBPD

Column: NIHMS2170774-supplement-1.pdf-19-B2M
Genes (34): SERPING1, VWA1, ADAMTS1, SPP1, TTR, TXNIP, SLC30A2, MUC6, RHOB, AHNAK, KRT7, CD44, S100A6, TIMP1, DUSP23, SAT1, CXCL2, FGL1, DEFB1, MT2A, GNMT, LYZ, IFI6, MYL6, C11orf96, PPY, CLPSL1, SERPINA1, TPM1, JUNB, CCL2, PTP4A3, IFITM3, TM4SF1

Column: NIHMS2170774-supplement-1.pdf-20-gene
Genes (17): JAK3, LTB, SIRAL2, FOSB, GIMAP7, OXNAD1, ZAP70, DGKA, CHD3, TNIK, TBC1D10C, EVL, NLRC5, CCN1, TXNDC5, CCL19, MYL9

Column: NIHMS2170774-supplement-1.pdf-21-gene
Genes (5): SATB1, JCHAIN, CCL21, C3, CCL19

Column: NIHMS2170774-supplement-1.pdf-23-gene
Genes (26): STK17A, AQP1, TMC8, FOSB, TAF11L6, CCL21, FYB1, S100A9, NELL2, MMP12, TNIK, GIMAP5, JAK3, LEF1, DGKA, CD3E, SATB1, EVL, FOXD4L5, ARHGAP15, FOS, STK17B, TCF7, CLEC2D, MMP19, CHD3

Column: NIHMS2170774-supplement-1.pdf-24-gene
Genes (10): MYL9, TXNDC5, CCN1, RNASE1, MZB1, JCHAIN, LYVE1, S100A9, PLTP, EGR1

Column: NIHMS2170774-supplement-1.pdf-25-gene
Genes (13): FOSB, DES, CCN1, FABP4, TXNDC5, MMP19, CD5L, FASN, C3, PLA2G2A, CCDC80, JCHAIN, RNASE1

Column: NIHMS2170774-supplement-1.pdf-27-gene
Genes (21): CCDC80, TAF11L6, CLEC4M, DES, PLA2G2A, PLTP, USP17L3, RNASE1, S100A8, TAF11L8, USP17L15, FOXD4L5, FOSB, MMP19, F13A1, C3, SCD, FASN, MYL9, FABP4, S100A9

Column: NIHMS2170774-supplement-1.pdf-28-gene
Genes (19): CLEC4G, LMNA, JCHAIN, TXNDC5, MZB1, PLTP, S100A9, FOSB, CXCL2, MMP19, EGR1, CD52, CLEC4M, CCN1, FOS, STAB2, MARCO, LGMN, CCL21

Column: NIHMS2170774-supplement-1.pdf-30-JCHAIN
Genes (9): LGMN, SPP1, LYZ, RNASE1, CCL19, FABP4, CLU, TXNDC5, LTB

Column: NIHMS2170774-supplement-1.pdf-31-gene
Genes (25): LMNA, CCL19, MMP19, PLTP, P2RX5, FOSB, CD37, CD52, TAF11L6, SERPINE1, CD5L, FABP4, FOXD4L5, CLU, F13A1, NTS, S100A8, LTB, RNASE1, FSTL3, SPP1, STAB2, S100A9, CCL21, FOS

Column: NIHMS2170774-supplement-4.xlsx-AAb_vs_non-diabetic-Table_S5
Genes (14): AMY2A, JUNB, INS, ZFP36, OLFM4, REG3A, REG3G, PPY, C11orf96, RHOB, CELA2B, MYL9, CEBPD, REG1B

Column: NIHMS2170774-supplement-4.xlsx-T1D_vs_non-diabetic-Table_S5
Genes (28): CELA2B, MT1X, REG3A, VIM, CUZD1, CELA2A, HSPB1, SOD2, C3, ALDOB, SPP1, SERPINB1, TMSB4X, IL32, AMY2A, CD44, DEPP1, OLFM4, TMSB10, REG1B, TPM1, ACTB, RNASE1, SERPINA3, CTRB2, MMP7, TIMP1, REG3G

Column: NIHMS2170774-supplement-4.xlsx-T1D_vs_AAb-Table_S5
Genes (49): PPY, S100A6, IGFBP4, LYZ, ADAMTS1, AMY2A, TACSTD2, JUNB, DES, THBS1, ACTB, RNASE1, SERPINB1, C3, IFITM3, CD44, SOD2, DEPP1, TPM2, MYL9, VIM, ACTA2, TMSB4X, B2M, MMP7, REG1B, TIMP1, C11orf96, TAGLN, COL6A3, AHNAK, HSPB1, IL32, SERPINA3, TMSB10, MUC6, CELA2A, MT1X, OLFM4, CTRB2, MT2A, CUZD1, REG3A, CLPSL1, REG3G, CEBPD, PDK4, MYH11, CELA2B

Column: NIHMS2170774-supplement-5.xlsx-AAb_vs_non-diabetic-Table_S6
Genes (21): CD79A, IGFBP3, TXNDC5, STK17B, BANK1, FCMR, POU2AF1, JCHAIN, CLU, P2RX5, EGR1, TNFRSF13B, CD37, MZB1, TNFRSF13C, CD79B, STRBP, NR4A1, TMC8, CCN1, CD52

Column: NIHMS2170774-supplement-5.xlsx-T1D_vs_non-diabetic-Table_S6
Genes (20): JCHAIN, TCL1A, CD37, LTB, CD22, C3, CD79A, FDCSP, CD79B, MYO7B, MS4A1, FCER2, CLU, CD72, VPREB3, CCL19, NIBAN3, TXNDC5, SMIM14, CCL21

Column: NIHMS2170774-supplement-5.xlsx-T1D_vs_AAb-Table_S6
Genes (50): MMP19, MYO7B, SPIB, FDCSP, FCRLA, TLR10, CD79B, FCMR, CD19, ADAM28, BLK, FOXD4L5, STK17B, ARHGAP15, CXCR5, STRBP, CR1, FCER2, CD1C, C3, CLEC4G, BCL11A, TNFRSF13B, FCRL1, NIBAN3, STAB2, TAF11L6, CLU, CR2, CD37, P2RX5, PAX5, CD22, CD79A, VPREB3, POU2AF1, TMC8, TNFRSF13C, LTB, CCL21, CD72, FCRL3, WDFY4, FOSB, CD52, MS4A1, CCL19, SMIM14, BANK1, FCRL2

Column: NIHMS2170774-supplement-6.xlsx-Xenium_Prime_Add-On_Panel-Gene; NIHMS2170774-supplement-6.xlsx-Xenium_Prime_Add-On_Panel-Ensembl_ID
Genes (92): SPARCL1, ZFP36L1, ENTPD3, CD74, BMF, PSMB8, SOX4, IFNA5, HRK, PSMB7, FBN1, CHRNA1, PSMB11, PTPRN, PSMB6, GLIS3, KRT14, KRT19, CAMK4, HIVEP3, ST18, NKG7, GC, CD69, IFI6, COBL, ADCY3, HAS1, TSC22D3, CCL21, CCL5, ZFP36L2, PSMB9, LYVE1, AFF3, ACTA2, COL6A1, IAPP, RGPD3, GHRL, B2M, CHST4, TXNIP, NPTXR, ALDH1A2, CD9, SH2B3, PSMB10, KLF2, IFITM3, NKX6-1, MT2A, LY6H, FBXO27, PTCRA, SKAP2, CHGA, GRIA4, RNLS, CD24, IRF9, DENND3, IL32, IL27RA, AQP3, GNG4, ISG15, ACOXL, TNFAIP3, LTB, SDC1, SELENOM, RGS1, ETS2, TP53INP1, HORMAD2, MAFA, AMY1A, PIAS1, PTPRC, MYOG, COLEC11, FZD2, IL7R, KRT1, NKX6-2, IFITM2, MED14, GDF10, RAG2, JAG2, ITGB8
